Paper: PMC5249041
Gene lists read by software from the paper's tables and supplementary files (Rummagene). Names were converted to human gene symbols, whatever the organism studied; row order is not kept.

Column: 12918_2016_373_MOESM4_ESM.xlsx-Sheet1-mRNA
Genes (26): AFF1, ARNT2, BCL2L11, BCL6, BMI1, BMPR2, CDKN2C, CHPT1, H3-3B, IGF1R, KLF3, LMO2, MAF, MAP2K2, MAX, MDM4, PDGFRA, RAF1, RPS6KA5, RPS6KB1, SOX4, TGFBR2, TIMP3, TPM1, ZBTB16, ZEB2

Column: 12918_2016_373_MOESM1_ESM.xlsx-Sheet1-Unnamed_2
Genes (520): ACOT4, ACY1, ADAM15, ADAP1, ADCY6, ADD3, ADIPOR1, AGR2, AGR3, AKR1B1, ALDH3A1, ALDH3A2, AMPD2, ANK3, ANKEF1, ANO1, ANPEP, ANXA9, AP1S2, APLP2, AREG, ARHGAP27, ARHGAP32, ARHGAP8, ARHGEF16, ARHGEF19, ARHGEF37, ARHGEF5, ASB1, ASCL2, ASL, ATP2C2, B3GNT3, BAIAP2L1, BBLN, BICD2, BICDL2, BIK, BMP4, BNC2, BNIP3, BRI3BP, BSPRY, BTN2A1, C11orf52, C14orf93, C6orf132, C9orf152, CACFD1, CALD1, CAPN1, CAPN10, CAV1, CBLC, CBR4, CBY1, CCDC6, CCDC88A, CCNG2, CCS, CD9, CDC20, CDC42EP5, CDC42SE1, CDH1, CDH2, CDK10, CDK18, CDS1, CELF5, CENPF, CGN, CHMP4B, CHMP4C, CHRNA5, CIAO3, CLDN3, CLDN4, CLDN7, CLIC3, CMTM8, CNFN, CNKSR1, CNOT12, CNOT3, CNRIP1, COBL, COX6A1, CPT1A, CPT2, CRABP2, CRB3, CREB3L4, CREG1, CREM, CRYBG2, CST6, CTAGE9, CTNND1, CXCL16, CYB561, CYC1, DDR1, DENND5A, DEPDC5, DHCR7, DHRS2, DHRS7B, DLG3, DLL1, DMKN, DNAL4, DNASE2, DOK7, DPH5, DSC2, DSG2, DSP, DTX4, ECH1, ECHS1, ECI1, EEIG1, EFHD1, EFNA1, EHF, EIF4B, ELF3, ELF5, EMG1, ENPP4, ENPP5, EPB41L2, EPB41L5, EPCAM, EPN3, ERBB2, ERBB3, ERG28, ESPN, ESRP1, ESRP2, EVPL, F11R, F2RL1, FA2H, FAAH, FADS1, FAM110A, FAM120AOS, FAM13B, FARP1, FBP1, FBXL3, FBXO2, FCSK, FERMT1, FHL1, FKBP7, FLAD1, FOXA1, FXYD3, GALNT12, GALNT6, GARIN5A, GCA, GCH1, GCLC, GCNT3, GCOM1, GDE1, GET4, GFUS, GGCT, GHITM, GID8, GIPC2, GJB2, GJB3, GLB1L2, GLS2, GMDS, GOLGA8B, GOT1, GPR160, GRB7, GRHL1, GRHL2, GRTP1, GSR, GSTO2, HACD3, HDGFL3, HES1, HES4, HID1, HIPK2, HMCES, HOOK1, HOXC9, HS3ST1, HSBP1L1, HSD17B4, ICA1, ICE1, IDH1, IDUA, IGSF9, IKBIP, IL20RA, ILDR1, INAVA, INTS14, IP6K1, IRF6, JPH1, JUP, KCNK6, KCNQ1, KDF1, KIDINS220, KIF14, KIF4A, KLC3, KLF5, KLHDC2, KLK7, KLK8, KLRG2, KRABD4, KRT13, KRT18, KRT6B, LAD1, LARGE2, LCN2, LIMA1, LLGL2, LMTK2, LNX1, LNX2, LPAR2, LRATD2, LRRC1, LRRC73, LSR, LTA4H, LYPD3, MAB21L4, MACROH2A1, MAL2, MALL, MAP4, MAP7, MAP7D3, MAPK3, MARK2, MARVELD2, MCF2L, MDFI, MINK1, MISP, MKNK2, MMAB, MMP14, MPP7, MPZL2, MPZL3, MSI1, MUC20, MVK, MYO5C, MYO6, NAA50, NAPRT, NCOA3, NDUFA3, NDUFB1, NDUFB10, NECTIN2, NEK1, NF2, NIPSNAP1, NMU, NOL3, NR1H3, NRARP, NSMCE4A, NUDT22, OSBPL6, OSR2, OTUB1, P2RX4, PAFAH1B2, PAFAH2, PAIP2B, PAK4, PATJ, PCDH1, PDE9A, PELI1, PERP, PEX13, PGD, PIERCE1, PLA2G10, PLAAT2, PLCD3, PLEKHA7, PLEKHG6, PLEKHH3, PLPP2, PLXNB2, POLL, POLR2G, PPA1, PPCDC, PPDPF, PPM1F, PPP4C, PRKCZ, PRR15L, PRRG2, PRSS2, PRSS22, PRSS8, PSPC1, PTBP3, PXMP4, PYM1, RAB11A, RAB15, RAB17, RAB20, RAB25, RAB26, RAB3D, RAB3IP, RAB6A, RABGAP1L, RAP1GAP, RAPGEFL1, RASAL1, RASSF7, REEP5, REEP6, REPS2, RGL3, RHOD, RHOQ, RHOV, RIDA, RIPK4, RLN2, RNF41, RNF43, ROGDI, RPL3, RTN3, RWDD2B, SACK1F, SACK1H, SAPCD2, SC5D, SCAMP1, SCAMP2, SEC23B, SEL1L3, SERINC2, SERPINB1, SFTA2, SFTPD, SFXN4, SGPL1, SGPP2, SH2D3A, SH3GLB2, SIAE, SIRPA, SLC12A7, SLC16A5, SLC1A1, SLC25A1, SLC25A10, SLC33A2, SLC35G2, SLC37A1, SLC3A2, SLC44A2, SLC44A3, SLC67A1, SLPI, SMAGP, SMARCD2, SMPDL3B, SNAPC1, SOWAHA, SPDEF, SPINT1, SPOCK1, SPOPL, SPRR1A, SPRYD4, SRC, SRCAP, SREBF1, SRPX, SSH3, ST14, STK10, STK17A, STXBP2, SUGP2, SULT1A2, SULT2B1, SUOX, SYDE1, SYK, SYNE1, SYNGR2, SYVN1, TACC2, TAF9B, TASP1, TBC1D30, TBC1D9B, TC2N, TCF7L2, TFF3, TIMP1, TINAGL1, TJP3, TKFC, TLCD1, TLE2, TMBIM4, TMEFF1, TMEM125, TMEM129, TMEM134, TMEM175, TMEM179B, TMEM184A, TMEM45A, TMEM62, TMPRSS13, TNFRSF10A, TNFRSF10D, TNFRSF25, TNFSF13, TNK1, TNNI3, TNPO3, TNS4, TPD52, TPD52L1, TPRN, TRAK1, TRAPPC6A, TRIM15, TRIM29, TRPM2, TRPT1, TSEN34, TSKU, TSLIG3C, TSPAN1, TSPAN12, TSPAN13, TSPAN15, TSTD1, TTC39A, TTC39B, TTC4, TUBA1A, TUBB, TUFM, TWIST1, UAP1, UNC93B1, UQCC3, UQCR10, UQCRC2, USH1C, UTRN, VAMP8, VDR, VGLL1, VIL1, VIM, VIPR1, VPS37C, VSIG10, VWA1, WFDC2, WIPF1, XBP1, XPNPEP1, YIF1B, YIPF2, YPEL3, ZBTB42, ZC3HC1, ZCCHC24, ZDHHC20, ZDHHC23, ZDHHC3, ZEB1, ZEB2, ZFP36, ZFP62, ZFYVE21, ZNF165, ZNF45, ZNF511, ZNF664, ZNF688, ZNHIT2, ZNHIT6, ZNRF2

Column: 12918_2016_373_MOESM1_ESM.xlsx-Sheet1-Unnamed_4
Genes (561): A2M, ABHD6, ACOT2, ACSF2, ACTA2, ACTG2, ADH1A, ADIRF, AFF1, AGRN, ALB, ALDH1A1, ALDH9A1, ALG3, AMH, ANKLE2, ANO10, ANPEP, ANTXR2, AOC3, AOPEP, AP3B2, APLP2, APOC1, AQP1, ARCN1, ARHGAP12, ARHGAP21, ARHGAP45, ARHGEF17, ARNT2, ASAH1, ASTN2, ATAD3C, ATG12, ATG4B, ATL3, ATP1B1, ATP5MC3, ATP5PB, AZGP1, B3GALT6, B3GAT2, BAHCC1, BBC3, BCL2L11, BCL2L12, BCL6, BCL7A, BDH2, BFAR, BMAL2, BMI1, BMP8A, BMPR2, BRF1, BTBD3, BTG1, BTN2A1, BTRC, BYSL, C1QTNF5, C1orf116, C7, CA12, CA2, CA4, CACUL1, CAMK2B, CAMK2G, CASP2, CAT, CAV2, CBFA2T2, CBLB, CBX7, CCDC117, CCDC3, CCDC47, CCDC90B, CCK, CCL15, CCL18, CCNB2, CCNY, CCSER2, CD164, CD59, CDC42EP4, CDC73, CDK12, CDK3, CDKN2C, CELF2, CFD, CGNL1, CHIT1, CHPF, CHPT1, CHRNA3, CIAO2B, CIRBP, CISH, CIZ1, CLASP2, CLDN5, CLEC3B, CLMB, CMTM4, CNN1, CNOT7, COG4, COL1A1, COL4A2, COL5A2, COL7A1, COL8A1, COMP, COPS5, COPS6, COX7A1, CRIP1, CRISPLD1, CRISPLD2, CROT, CRYAB, CST1, CTDSP2, CTNNB1, CWF19L1, CX3CL1, CXCL12, CYB561D1, CYBA, CYSTM1, DCN, DCPH1, DCTN4, DCXR, DDA1, DDB2, DDHD1, DDX55, DEFB1, DES, DNAJB12, DNAJB4, DNAJC4, DNM1L, DOCK6, DPAGT1, DPT, DPYSL2, DTYMK, DVL1, DYRK2, EBF1, ECE1, ECHDC1, EEF1A2, EEIG1, EFHD1, EFR3A, EGLN1, EIF2A, EIF2AK4, EIF4E2, EIF5AL1, ELAC2, ELL2, EMP1, EMP2, EPB41L2, EPB41L4B, EPHX1, EPS8, ESAM, ETNK1, EXT2, FABP1, FABP4, FAM107A, FAM184B, FAM229B, FAS, FASTK, FBN2, FBXL18, FBXO21, FBXO31, FGFR1, FGL2, FHL1, FILIP1L, FMO2, FOXJ1, FOXN3, FREM1, FRYL, FTO, FZD9, G0S2, GADD45G, GALE, GAS1, GASK1A, GATD3, GATM, GJC2, GLUD1, GMEB1, GMFG, GMPPA, GMPR2, GNG11, GOLGA2, GOLGA4, GPBP1, GPC3, GPD1, GPD1L, GPM6B, GPX3, GRAPL, GRK1, GSPT1, GSTA2, GSTM1, GTSE1, GULP1, H2AJ, H3-3B, H4C16, HDHD3, HMBOX1, HMGCS2, HMGN3, HNRNPC, HNRNPDL, HOXB5, HSPA14, HSPA1B, IFI44L, IFNAR1, IFT172, IFT54, IGF1R, IGIP, IL17D, IL1RN, ING2, INHBA, IRAK1, ISCA2, ISG15, ITFG1, ITGA6, ITGA9, JPT1, KCNK1, KCNMA1, KCTD1, KCTD2, KIF1B, KLF3, KLHL21, KLHL24, KLK10, KMT2C, KRT15, KRT6A, LAMA5, LAMTOR5, LARGE1, LBR, LEP, LGALS9, LIFR, LITAF, LMNB2, LMO2, LMOD1, LONP2, LPL, LRRC23, LTF, LUC7L2, LYPLA2, MAF, MAGED4, MAGI2, MAN1A1, MAOA, MAP1B, MAP2K2, MATN2, MAX, MBNL1, MCAM, MCC, MDM4, MFAP2, MGP, MGST1, MIS18A, MLXIP, MMP1, MOSPD2, MRPL9, MRTFB, MSL1, MSRA, MST1R, MSX1, MT1G, MT1X, MTFR1L, MTMR9, MUC15, MUC6, MYH10, MYH11, MYH6, MYH9, MYO15B, NAA10, NAA50, NAGA, NAPRT, NCAPH2, NCKAP5L, NDRG2, NDST1, NDUFAF1, NECAB3, NEDD4L, NEK9, NETO2, NFATC1, NIBAN1, NINL, NISCH, NKX3-2, NOL4L, NPM3, NPNT, NPPA, NR1I3, NR4A2, NUF2, OSBPL11, OSBPL1A, OTUB1, OXA1L, PAEP, PAF1, PAFAH1B1, PAGE4, PARP14, PCCA, PCK1, PCK2, PCMTD1, PDGFRA, PDHB, PDK2, PDK4, PELO, PENK, PER3, PERP, PEX6, PFKM, PGLS, PHACTR2, PHACTR4, PHC1, PI3, PIP, PITPNA, PLAGL1, PLK2, PLPP3, POLD1, POLR2C, POLR3F, PPM1K, PPP1R12B, PPP1R14A, PPP1R1A, PPP2CB, PPP3R1, PPY, PRAME, PRDX3, PRDX6, PRKD2, PROC, PRPF40A, PRPS2, PRPSAP1, PRUNE2, PSMD2, PSMF1, PTAR1, PTGR3, PTMA, PTPRD, PYGB, QKI, RAB12, RABL2B, RAF1, RAP1A, RAP2B, RAPGEF3, RASGRP1, RASGRP3, RBFOX2, RBM17, RBM33, RBMS3, REG4, RER1, RGS5, RHOBTB3, RIDA, RIN1, RNF114, RNF169, RNPS1, RPS6KA5, RPS6KB1, RRP1B, RSRP1, RWDD4, S100A2, SAR1B, SCGB1A1, SEC31B, SELENBP1, SELENON, SEMG1, SERPINA1, SERPING1, SESN3, SF1, SFPQ, SFRP1, SGK1, SH3BGRL2, SH3YL1, SHROOM3, SIK3, SKAP1, SLC10A3, SLC11A2, SLC12A3, SLC22A17, SLC26A3, SLC27A4, SLC2A1, SLC31A1, SLC34A1, SLC49A4, SLIT2, SLMAP, SMIM14, SMOX, SMTN, SOD2, SOD3, SORBS1, SORBS2, SOX4, SPARCL1, SPATA13, SPOPL, SPTSSA, SRGAP2, SRPX, SSBP2, SSPN, ST18, STRADA, STRN3, STX12, SULT1E1, SUMO2, SYNM, SYNPO2, TAB2, TACC1, TARBP2, TBC1D1, TBP, TBX4, TBXA2R, TCEAL1, TCF7L2, TENT5C, TES, TEX10, TGFBR2, TGFBR3, THRB, TIA1, TIMP3, TLCD3A, TMBIM4, TMEM185A, TMEM216, TMEM245, TMEM45B, TMEM47, TMEM62, TMEM8B, TMOD2, TMTC1, TNFRSF8, TNPO1, TPM1, TPM2, TRAF6, TRAF7, TRAPPC11, TRAPPC2, TRIM2, TRMT11, TSPAN6, TSPYL1, TSPYL4, UBA6, UBE2H, UBR2, UCKL1, UGGT1, UGT2B15, UNC13B, VSTM4, WDR1, WFDC1, WNK2, YAP1, YARS1, YIPF4, ZBTB16, ZCCHC3, ZDHHC3, ZEB2, ZIC5, ZMYND11, ZNF148, ZNF292, ZNF593, ZNF618, ZNF622, ZNF787, ZNF91, ZSCAN32, ZWILCH

Column: 12918_2016_373_MOESM1_ESM.xlsx-Sheet1-Unnamed_6
Genes (523): ABCA12, AHNAK2, AKR7A3, ANP32B, ANPEP, ANXA9, AQR, ARHGAP18, ARHGAP31, ARHGEF26, ARMC8, ARPC3, ARSG, ASCL2, ASXL1, ATAD2B, ATF7, ATP1B3, ATP2A3, ATP2B4, AVIL, B4GALT5, BATF3, BBOF1, BCAM, BCAS1, BICD1, BIN1, BIRC3, BMP1, BMP2, BRF1, BRI3BP, BRMS1L, C11orf52, C1orf56, C5AR2, C6orf163, C9orf152, CACFD1, CAPN9, CARD16, CARD6, CASKIN1, CASKIN2, CASP1, CBFA2T3, CCDC40, CCN1, CCNYL1, CD59, CDC42SE1, CEBPA, CEBPD, CEP170, CEP350, CERS6, CERT1, CFAP410, CFAP44, CFB, CHST3, CHST8, CHTOP, CIAO1, CIPC, CLBA1, CLCN4, CLIP2, CLN3, CMSS1, CNDP2, CNPPD1, CNTNAP3, COA8, COCH, COL12A1, COL4A1, COL4A2, COQ2, COX14, CPNE8, CRYM, CSNK1D, CSNK2A2, CSRNP2, CTNND2, CTTNBP2NL, CXCR4, CYB5B, CYB5R1, DAAM1, DALRD3, DCBLD1, DCUN1D4, DCXR, DEPTOR, DKK3, DLG5, DNAJB4, DNAJC19, DNAJC22, DNASE1, DPYD, DPYSL2, DTWD2, DUSP4, DUSP7, DYNLRB2, EAPP, EDIL3, EFCAB11, EFR3B, ELF2, ELK3, ELMOD2, EMP1, EOLA1, EOLA2, EPB41L5, EPPK1, EPS8L1, ERAP2, ERFE, ERGIC1, ERGIC2, ERI2, ESPN, ETFBKMT, EVL, EXD2, EXOC6, EXOC7, EXOSC7, F3, F7, FAIM2, FAM234B, FANCF, FAS, FAXC, FBXL22, FBXO31, FER, FHL3, FICD, FLNA, FLRT2, FMN1, FXR1, FZD2, GADD45G, GAS1, GEMIN8, GGA1, GIGYF2, GLIPR2, GLS2, GLYR1, GNPNAT1, GNPTAB, GPATCH11, GPC1, GPD1L, GPR143, GRAMD4, GSE1, GSK3A, GTPBP1, HABP4, HAUS6, HDAC11, HELZ, HID1, HOMER3, HOOK1, HOXA10, HPS3, HPSE, HS6ST3, ICAM1, IFI35, IFITM2, IGFBP3, IGFBP6, IGFBP7, IGSF5, IGSF9, IL15RA, IL18, IL1RAP, IL27RA, IL6, INHBA, INO80D, IRAK2, IRGQ, ITGA5, ITPK1, KATNIP, KCTD13, KDM1A, KIF12, KIF16B, KIFC3, KLF11, KLHDC9, KLRG2, KMT5B, KMT5C, KRT19, LCAT, LFNG, LMTK3, LPIN1, LRCH4, LRFN2, LRIG1, LRRC42, LRRFIP2, LRTOMT, MAB21L4, MACO1, MACROH2A1, MAGED2, MAP3K20, MAP4, MAPT, MCAM, MCF2L, MED28, MEF2A, METTL8, MFSD11, MGAT2, MICALL1, MID1, MMAA, MMP2, MON2, MRPS14, MRPS30, MTCL1, MTERF2, MVP, MYEF2, MYO1E, MYRIP, NAA38, NAA60, NAV1, NBEAL2, NDUFA5, NECTIN3, NEXMIF, NEXN, NFE2L3, NIFK, NIP7, NMT2, NOB1, NOL4L, NPDC1, NRP2, NT5E, NUP93, NXN, OAF, OCLN, OGFOD2, OPTN, OVOL1, OVOL2, PAFAH1B1, PAFAH1B2, PAGR1, PAK1IP1, PANK2, PCP4, PDGFB, PDGFC, PDP1, PDPK1, PEBP1, PGM2, PHF19, PHF8, PIGL, PIGM, PITPNM2, PLA2G12A, PLAC8, PLCH1, PLEKHA3, PLSCR1, PLSCR3, PLXNA1, PML, PMS1, PNN, PNO1, PODXL2, POF1B, PPM1F, PPM1H, PPP1R13B, PPP1R21, PPP1R37, PPP2R3A, PPP2R5A, PPP4R1, PPP6R3, PREX1, PROS1, PRR15, PRRG1, PRXL2B, PSAT1, PSMB9, PSMG4, PTPRCAP, PTPRM, PXDC1, QSOX2, RAB32, RAB8B, RALGPS1, RASA1, RBFOX2, RBMS2, RC3H2, RCOR3, REEP5, RERG, RFT1, RGL2, RGS2, RHOQ, RHOT2, RIIAD1, RIN3, RIPOR3, RMND5B, RNF103, ROGDI, RPS6, RSPH1, RUNDC1, RUNX2, RYBP, RYK, SAMD9, SAMD9L, SARAF, SCAMP1, SCARB2, SCGB1D2, SCLT1, SCYL2, SCYL3, SEC16A, SEC24C, SELENOT, SEMA3A, SERPINE2, SETD3, SGK1, SGPL1, SGTB, SH2D5, SH3RF3, SH3TC2, SHFL, SHROOM2, SHTN1, SLC11A2, SLC19A2, SLC24A3, SLC25A29, SLC25A37, SLC25A4, SLC26A11, SLC35A1, SLC35D4, SLC39A11, SLC4A8, SLC7A8, SLC9A2, SLFN12, SMAD3, SMDT1, SMIM14, SMOX, SNAPC1, SNRNP35, SP100, SPARC, SPATS2L, SPEF2, SPEG, SPRYD3, SPTBN1, SPTSSA, SRARP, SRCIN1, SRPX2, SSH1, ST7, STRIP2, STRN3, SULT1A1, SUOX, SUPT3H, SVIP, SYNGR1, SYTL4, TADA1, TAF1D, TANGO6, TAOK2, TAPT1, TAX1BP3, TCEANC, TCP11L1, TDG, TEKT5, TEX2, TFAP2A, TFAP2B, TGFB1I1, TGFB2, THEM6, THRSP, THSD4, TIPE1, TLE3, TM7SF2, TMBIM6, TMED3, TMEFF1, TMEM132A, TMEM132E, TMEM141, TMEM14C, TMEM175, TMEM229B, TMEM254, TMEM44, TMEM50B, TMEM62, TMEM63B, TMEM79, TMEM86A, TMOD3, TMPRSS3, TMT1A, TNFAIP3, TNFRSF10D, TNK2, TOMM5, TPCN1, TPD52, TRAPPC10, TRAPPC6A, TRAPPC9, TRIM3, TRIM62, TRIO, TRMT10A, TSR2, TTC3, TTC6, TTC9, TWSG1, TYW3, UBE2E3, UBL3, UBTF, UPP1, USP28, USP38, USP7, UTP14C, UTP4, VPS13D, VPS37C, VPS37D, WFS1, XPNPEP3, YAP1, YIPF1, ZBED11, ZCCHC3, ZDHHC8, ZFHX2, ZG16B, ZMAT1, ZMIZ1, ZMYM6, ZNF138, ZNF17, ZNF213, ZNF263, ZNF280C, ZNF395, ZNF396, ZNF438, ZNF462, ZNF467, ZNF532, ZNF552, ZNF652, ZNF664, ZNF687, ZNF703, ZNF764, ZNF816, ZNRF2, ZSCAN16, ZSWIM5, ZSWIM8, ZXDB, ZYX
